Paper: PMC8651705
Gene lists read by software from the paper's tables and supplementary files (Rummagene). Names were converted to human gene symbols, whatever the organism studied; row order is not kept.

Column: fimmu-12-723293.nxml--Gene_markers
Caption: the H2AFY expression was significantly correlated with most selected immune cell marker genes ( **Table 4**)  Correlations between H2AFY and markers of immune infiltrates for HCC in TIMERPurityPCD8ACD8BCD3DCD3ECD2CD19CD20 (MS4A1)CD79ACD86CD16 (FCGR3A)CD115 (CSF1R)CCL2CD68IL10NOS2CXCL10IRF5COX2 (PTGS2)CD163ARG1MRC1CD11b (ITGAM)CD66b (CEACAM8)CCR7CD15(FUT4)KIR2DL1KIR2DL3KIR2DL4KIR3DL1KIR3DL2KIR3DL3KIR2DS4HLA-DPB1HLA-DQB1HLA-DRAHLA-DPA1BDCA-1 (CD1C)BDCA-4 (NRP1)CD11c (ITGAX)T-bet (TBX21)STAT4STAT1IFNG (IFN-γ)TNF(TNF-α)GATA3STAT6STAT5AIL13BCL6IL21CD278 (ICOS)CXCL13STAT3IL17AFOXP3CCR8STAT5BTGFB1PDCD1CTLA4LAG3HAVCR2 (TIM3)GZMB
Genes (48): ARG1, BCL6, CCL2, CCR7, CCR8, CD163, CD19, CD2, CD3D, CD3E, CD68, CD79A, CD86, CD8A, CD8B, CTLA4, CXCL10, CXCL13, FOXP3, GATA3, GZMB, HLA-DPA1, HLA-DPB1, HLA-DQB1, HLA-DRA, IL10, IL13, IL17A, IL21, IRF5, KIR2DL1, KIR2DL3, KIR2DL4, KIR2DS4, KIR3DL1, KIR3DL2, KIR3DL3, LAG3, MRC1, NOS2, PDCD1, STAT1, STAT3, STAT4, STAT5A, STAT5B, STAT6, TGFB1
